Source: Rummagene, which extracts columns of genes from supplementary tables. Genes are given as human symbols even where the study used another organism, and not in the table's order.

Genes (24): SLC12A2, MT-CO2, PRR7, ITGB1, OR2G6, MIB2, HEY2, TAS1R1, IL18R1, PHKG1, CFHR4, COX7C, P2RX7, CD1E, OR9Q1, CACNB4, IL1B, OR51A4, CPN1, TEX14, SLC6A1, SNPH, ARF1, CACNA1B
Column: fpsyt-13-827972.nxml--Unnamed_3
Caption: by 24 differentially-expressed genes including 9 synapse-, 5 immune-, 1 cell cycle-related pathway genes (**Table 5**)  Twenty-four differentially expressed leading edge genesCACNA1BCACNB4P2RX7SNPHPRR7ARF1ITGB1SLC12A2SLC6A1IL18R1IL1BCD1ECFHR4CPN1TEX14PHKG1COX7CMT-CO2OR9Q1OR2G6OR51A4TAS1R1MIB2HEY2

Genes (18): ARID1A, CALR, CRH, LEP, NR3C2, CLOCK, LMO3, PHB1, CRY2, PPP5C, CRY1, NEDD4, PCK1, NR3C1, PER1, BMAL1, YWHAH, PTGS2
Column: Table_1.XLSX-S2-Unnamed_1
Caption: hundred and twenty-eight gene sets were significantly altered in MDD (267 upregulated, 261 downregulated; **Supplementary Table 1**)  Click here for additional data file

Genes (289): TOMM7, SPRYD7, GRPR, UBTD2, DUSP3, ST8SIA3, SRSF9, PRCD, CCPG1, FNIP2, CLIP2, MACROD2, PPP1R37, PHTF1, KRT3, LSM11, KLF15, YTHDF1, DTNA, LGI2, FAM199X, IP6K1, GARIN2, VDAC2, PTN, DENND2A, ZMYM2, IL17RE, TAOK1, AP1S3, BOLA2B, GPR62, HCAR2, TOP3B, CGREF1, NDST1, GRIN2B, CXorf38, ERCC8, SNCG, SRSF5, SDS, CENPB, ALG13, MED24, CHGB, PICALM, SLC36A3, PLXNA2, MAPK3, C2CD5, RGS3, MGAT5, MIEN1, SLC7A14, EEIG2, SNAP91, RAMP1, MCRIP1, IRAG1, LRTM1, PRUNE1, ZNF891, CHCHD7, GRIN2A, AIRIM, PCLO, OLFML2B, HSP90AB1, TUBGCP2, CBX1, NCSTN, ARF6, BCL2, NPIPB7, AP3S1, RFX5, ARHGAP5, HELLS, NAPG, TRPM7, NAV3, PGGT1B, FAIM, URI1, CYP2U1, GHRL, ARFGEF1, TCEAL7, BLOC1S4, PLEKHO1, HRAS, FADD, SEC11C, DYNC1I2, TBC1D25, ZNF652, PEAK1, DYNC1LI1, PHYHIPL, WNK1, HK1, KNSTRN, DNAJA1, MEA1, HDAC10, HCCS, DGCR6, ADCYAP1R1, MORN3, LEMD3, FAM219A, GRIA2, AMPH, NOXRED1, RPL28, LONRF2, ADAMTS13, YWHAE, HERC1, C1orf74, POLDIP2, LMAN1L, PPP2R1A, DNAJC15, SEMA6C, TNPO1, NIPAL3, FBXL3, SELENOK, ITSN1, CNR1, GAPDH, TPM4, CEACAM7, HMBOX1, SP4, ZP1, EIF1AX, MTMR2, FRAT1, PSMC5, COLEC12, C10orf88, F8A3, RAB11A, ZNF397, MGAT1, PIGC, NR1I2, HENMT1, FUT3, TMEM178B, ZFP1, GPRC5B, ARVCF, NOA1, TOP2B, MAX, KIF3A, SLC38A1, F2RL3, LMO3, MBOAT7, NTRK2, CNMD, MPC1, IRF5, TRIM36, KCNH6, IRAK1, MED22, ARF3, MRFAP1, HDAC5, PDE1B, RWDD3, ST6GAL2, KIAA1755, FBH1, POLRMT, JAKMIP3, IRF8, CSAD, GABARAPL2, MAP1LC3A, SEC61G, FGF2, INTS5, MAP3K1, FKBP8, MCUR1, TRIP12, CLVS2, GAS7, LIX1, GLUD1, CHFR, CCAR2, DHCR24, TGFB1, TAF11, LMTK2, FEM1B, RPLP0, PGAM1, SDF2L1, FDXR, RNASEH1, NEURL1, ZFP36, SNX3, HMGN3, ANK2, GPR153, UQCC3, CALM1, POP5, SMC4, GPX7, TBC1D3H, NACC1, LIG4, IVD, GNPDA2, SYVN1, TMEM132D, MTO1, ZFP69, BZW2, ABCC10, ECPAS, XKR4, PRKAA2, ST6GALNAC6, JMJD6, PLSCR5, CCDC9, SLC16A2, ERCC1, HYOU1, TNR, BOK, IGBP1, RALYL, NADK2, NPTX2, ERGIC3, LRATD2, LAMB3, SGMS1, WRNIP1, RAPGEF2, SLC25A29, H4C4, ACOT7, PHF23, MTCH1, ENDOD1, COL18A1, NDUFA2, PSMA4, MCAM, KCNB2, PCNX3, CRIM1, LYSMD2, ATP1B1, KCND3, RILP, GCC2, NOCT, TRUB1, KREMEN2, RUSC2, TMEM50B, PRDX6, SAPCD2, SYT13, CAMK2D, HSPA4L, JKAMP, RFXAP, CDC26, DUSP15, CORO1C, SGCB, CNTN4, EIF4E3
Column: Table_1.XLSX-S3-Supplementary_Table_S3_Significant_CRH-coexpressed_genes_from_CRH_cell_transcriptome_data
Caption: hundred and twenty-eight gene sets were significantly altered in MDD (267 upregulated, 261 downregulated; **Supplementary Table 1**)  Click here for additional data file

Genes (287): NADK2, SNAP91, TAF11, BZW2, ST6GALNAC6, CCDC9, TGFB1, TNPO1, DNAJA1, CEACAM7, CORO1C, ERCC8, SEC11C, SYT13, IRF8, FAM199X, PPP1R37, OLFML2B, SRSF5, NAPG, RFXAP, NTRK2, TBC1D3H, RPLP0, AP1S3, ADAMTS13, BOK, CNMD, RAMP1, JKAMP, POLDIP2, KLF15, TMEM132D, CAMK2D, DYNC1I2, JAKMIP3, NPTX2, MGAT5, SGMS1, FAIM, ERGIC3, POP5, ARVCF, WRNIP1, ST6GAL2, ZMYM2, GPX7, SMC4, BLOC1S4, GARIN2, SEC61G, COLEC12, BOLA2B, ERCC1, ARHGAP5, CENPB, FEM1B, FBH1, AP3S1, SELENOK, TRPM7, UBTD2, FADD, TBC1D25, ZNF891, C10orf88, CNTN4, PLXNA2, KIAA1755, YWHAE, CSAD, WNK1, GHRL, MORN3, ZNF397, MAPK3, HK1, DYNC1LI1, SLC7A14, MED22, MBOAT7, NOXRED1, LRATD2, FAM219A, GPRC5B, HELLS, GRPR, LMTK2, PPP2R1A, TRIM36, MACROD2, TCEAL7, HSPA4L, NIPAL3, EEIG2, PHYHIPL, KNSTRN, PDE1B, SGCB, ZFP69, AMPH, CLIP2, MAP1LC3A, LMO3, TUBGCP2, FBXL3, CGREF1, VDAC2, FDXR, DNAJC15, GLUD1, HMBOX1, FGF2, IL17RE, PGGT1B, GRIN2A, H4C4, LEMD3, INTS5, F2RL3, KIF3A, ITSN1, SP4, GAPDH, IP6K1, ZP1, SEMA6C, HSP90AB1, HENMT1, MCUR1, LIX1, ARF6, GABARAPL2, RAPGEF2, RAB11A, KRT3, TNR, PEAK1, DHCR24, HCCS, PSMA4, CDC26, PCLO, MRFAP1, ADCYAP1R1, COL18A1, PHTF1, DENND2A, TRIP12, HRAS, ARFGEF1, SLC25A29, HERC1, SNCG, RALYL, ZFP36, IRAK1, LMAN1L, ATP1B1, JMJD6, MCRIP1, DTNA, TMEM178B, DUSP15, LGI2, IRAG1, FUT3, NCSTN, ZNF652, PSMC5, RNASEH1, FKBP8, PLEKHO1, PIGC, SAPCD2, MPC1, MTMR2, ACOT7, DUSP3, LRTM1, ZFP1, RUSC2, PRDX6, GRIA2, SNX3, TOP3B, SLC38A1, POLRMT, PICALM, TRUB1, LIG4, MCAM, IVD, F8A3, CHFR, CLVS2, RILP, GPR62, TAOK1, PRUNE1, ENDOD1, MED24, ANK2, RFX5, IGBP1, LONRF2, SDF2L1, TPM4, SLC16A2, LAMB3, ABCC10, NEURL1, C1orf74, PLSCR5, GPR153, NACC1, NR1I2, CYP2U1, PRKAA2, IRF5, KCNH6, CXorf38, KCND3, ALG13, ECPAS, KREMEN2, SLC36A3, ARF3, FRAT1, LSM11, SPRYD7, C2CD5, SRSF9, ST8SIA3, NOA1, NDUFA2, NDST1, RGS3, HCAR2, CHGB, HYOU1, MTCH1, BCL2, FNIP2, MIEN1, LYSMD2, NPIPB7, XKR4, PRCD, MAX, SYVN1, RWDD3, CCAR2, HDAC10, TMEM50B, MAP3K1, AIRIM, NAV3, MTO1, CNR1, SDS, KCNB2, MEA1, CCPG1, PGAM1, EIF1AX, GCC2, TOMM7, UQCC3, CALM1, YTHDF1, GRIN2B, MGAT1, HMGN3, NOCT, RPL28, HDAC5, TOP2B, CBX1, URI1, PCNX3, PHF23, PTN, CHCHD7, EIF4E3, GNPDA2, CRIM1
Column: Table_1.XLSX-S3-Unnamed_1
Caption: hundred and twenty-eight gene sets were significantly altered in MDD (267 upregulated, 261 downregulated; **Supplementary Table 1**)  Click here for additional data file

Genes (183): COX17, SNRPA1, EGR3, CDC42SE2, PPP1R3F, SNCA, NRSN1, UCHL3, PACSIN1, FAM131A, PLCH2, RNF2, PDK2, RPL17, ATP5PO, DAP3, HPCAL4, EGR2, VAC14, DRD1, BEX5, MORN2, MRPS10, SST, GPC6, PRAF2, AZIN1, NDUFAB1, ARL4C, RND1, CPTP, RPAIN, SLC25A25, BAD, TTC7B, RPL36AL, SERPINF1, CCK, PWWP2B, SLC1A1, TYW1, RALB, RNF44, ZCCHC12, FGF13, SRSF2, PPP6R2, POLR2C, FAM149A, TUB, SPATA20, SLN, SEC63, CWC15, DUSP12, DCTN3, RTN4IP1, AKTIP, TPPP, PDE6D, ARX, SLC25A5, SCG2, MRPL51, EGR1, GJD3, VPS37D, ANKRD39, PNOC, DDX25, ADK, PER2, SHISAL1, TOPBP1, DUSP14, DDX54, ACBD6, INSM1, COX8A, RIMBP2, GLIPR1, CREBL2, ZNF263, CCT2, EFNA3, NT5E, CCDC86, ZFAND2B, PKIG, TIMM8B, ATG4B, DYNC2I2, CHST2, FJX1, TMEM126A, DR1, TSLIG3C, CCDC85A, GABRA5, LINGO1, IER3IP1, HOMER1, CCDC106, JUNB, GPKOW, CDC7, UBL5, NETO2, DUSP4, ZNF331, XYLT1, GLRX, NDUFAF2, NDUFB2, RNF150, WSB2, CORT, DAPK3, ZFTRAF1, DHDH, GAD1, TMEM9, TNRC6C, IGSF3, UQCR11, SLC24A3, KRTCAP2, B4GALT3, CORO1A, RTN4RL1, ZNF511, EMC4, PXYLP1, COXFA4, VDAC1, ENSA, RPL26L1, KLF16, CLVS1, TUSC2, POLG, ARC, HIVEP2, TUBG1, PAIP2, PFN2, MED10, EIF2S2, LAMTOR5, FREM3, EGR4, RGS17, ANAPC11, EPB41L4B, ANKRD9, STOML2, LRRC4, SERGEF, NEUROD2, PRPS2, SLC32A1, ELOC, DOK6, ARRB2, CUX2, CHCHD6, GLOD4, PSMA4, DSN1, METTL9, IFT22, TRIB2, PTS, SDF2L1, SLC35B1, TADA3, ZNF385D, ELAC2, STK11, DNAJA4, ZNHIT3, ATP5MK, NR4A2
Column: Table_1.XLSX-S4-Unnamed_1
Caption: hundred and twenty-eight gene sets were significantly altered in MDD (267 upregulated, 261 downregulated; **Supplementary Table 1**)  Click here for additional data file

Paper: PMC8913899
